Paper: PMC13726046
Gene lists read by software from the paper's tables and supplementary files (Rummagene). Names were converted to human gene symbols, whatever the organism studied; row order is not kept.

Column: v1.xml-Table_2-Gene
Genes (5): LIFR, MT-ND6, TBXA2R, UQCRC1, UQCRFS1
